Source: Rummagene, which extracts columns of genes from supplementary tables. Genes are given as human symbols even where the study used another organism, and not in the table's order.

Genes (5): C3 C4A F3 F7 SLC10A4
Column: fnhum-18-1384330.nxml-TABLE_1-Brain_region

Paper: PMC11345176
